Paper: PMC6945042
Source: Rummagene, which extracts columns of genes from supplementary tables. Genes are given as human symbols even where the study used another organism, and not in the table's order.

Column: 69.nxml--Human_Gene_s
Caption: Ortholog Prediction Tool (DIOPT) tool (Hu et al. 2011; Gray et al. 2015) (Supplemental **Table 2**)  Human Gene Candidate AnalysisGSK3ABRD4UPF1L1CAMNFASCBRD3GSK3BSMAD3UPF2WDR7BRD2MTPAPPTAR1NRCAMFHHINFPPI4KABRDTCHL1USP45COQ7RFT1COQ8B (a.k.a. ADCK4)
Genes (13): COQ7 COQ8B FH HINFP MTPAP PI4KA PTAR1 RFT1 SMAD3 UPF1 UPF2 USP45 WDR7

Column: 69.nxml--Human_Gene
Genes (22): BRD2 BRD3 BRD4 BRDT CHL1 COQ7 FH GSK3A GSK3B HINFP L1CAM MTPAP NFASC NRCAM PI4KA PTAR1 RFT1 SMAD3 UPF1 UPF2 USP45 WDR7
